Paper: PMC7141683
Source: Rummagene, which extracts columns of genes from supplementary tables. Genes are given as human symbols even where the study used another organism, and not in the table's order.

Column: pone.0231039.s007.docx-0-Gene_name
Caption: SYBR green. GAPDH genes served as internal control. The qRT-PCR primers are shown in **S1 Table**  List of the primer sequences used for qRT-PCR.(DOCX)  Click here for additional data file
Genes (12): GAPDH, IFIT1, IFIT2, IFIT3, IFIT5, IFITM1, IFITM2, IFITM3, IFITM5, ISG15, LAMP3, RSAD2
